Paper: PMC7786928
Gene lists read by software from the paper's tables and supplementary files (Rummagene). Names were converted to human gene symbols, whatever the organism studied; row order is not kept.

Column: 40478_2020_1099_MOESM1_ESM.xlsx-Table_S1g_A_list_of_differenti-Table_S1g_A_list_of_differentially_expressed_genes_in_the_precuneus_of_AD_brain
Caption: expression profiles in microglia isolated from each mouse model via RNA sequencing (RNA-seq) (Fig. **1**)  Additional file 1: Table S1 Assembled multiple supplementary tables containing data for RNA sequencing and clinical and neuropathological data of human subjects. Table S1a. A list of differentially expressed genes in isolated-microglia from AppNL-G-F/NL-G-F mice. Table S1b. A list of differentially expressed genes in isolated-microglia from rTg4510 mice. Table S1c. A list of differentially expressed genes in isolated-microglia from SOD1G93A mice. Table S1d. Changes in homeostatic microglial markers in each mouse model of neurodegenerative disease. Table S1e. Changes in DAM markers in each mouse model of neurodegenerative disease. Table S1f. Clinical and neuropathological data of human subjects. Table S1g. A list of differentially expressed genes in the precuneus of AD brain. Table S1h. A list of differentially expressed genes enriched in neurons in the precuneus of AD brain. Table S1i. Changes in the genes defined as risk factors for AD in the AD precuneus and microglia isolated from AppNL-G-F/NL-G-F and rTg4510 mice. Table S1j. A list of commonly upregulated genes in the precuneus of AD brain and isolated-microglia from AppNL-G-F/NL-G-F mice and/or rTg4510 mice. Table S1k. A list of commonly downregulated genes in the precuneus of AD brain and isolated-microglia from AppNL-G-F/NL-G-F mice and/or rTg4510 mice
Genes (544): PDIA2 MCM7 SLCO1A2 RGPD8 TGFB3 CNTN2 OASL CARD14 SECISBP2L CARNS1 TFEB SHC4 ZNF536 C10orf90 MKI67 CDC42EP1 GUCA1B TMEM278 LRRC8D RNF125 EFHD1 GBP1 SLC31A2 STAT1 WIPF1 ANP32B PAQR4 CCDC17 ZFYVE16 RUNX2 DIP2B MOBP PHLDA3 SLAMF7 TMEM98 ZNF488 SGK3 GJC2 S1PR5 FAM124A PTPDC1 UGT8 PLP1 SAXO5 CA4 VDR ZNF652 DNAJB2 FAM107B CDR2L TNFSF10 IPO13 SEMA6A ADAD2 CCP110 ZNF565 PGA5 ACP7 MYO1D PDE11A GJB1 JAKMIP3 PRRG1 LLGL2 LIPA NAA25 TTYH2 POC1B ADAMTSL3 BACE1 MAG TMPRSS3 SLC12A2 EFS MYRF IFI6 TTLL7 LPAR1 FAM222A IVNS1ABP CNP DEPDC1B LDLRAP1 IFNA13 CLMN SVIP PALM2AKAP2 CA9 SLC22A15 ERBB3 ANGPTL7 RAPGEF5 NACAD FRMD4B EML2 SGK1 PLPP2 ADAMTS4 PIK3C2B TMC6 THY1 ST18 GPR62 ADAMTS14 MYO15B DMRT2 ZNF300 SLC6A8 SLC13A5 PLXNB3 NDE1 ITGA2 TSPAN15 SCARA3 SELE PTP4A2 TMEM165 TP53TG5 CFL2 PKP1 PHKG1 ARRDC2 GPR153 PRF1 KIF13B MVB12B DNAH17 USP54 GDNF LAMP2 CMTM5 ELAPOR2 ZNF397 WARS1 ESPL1 PVRIG MAN2A1 LHPP ALPK2 CXCL11 PCK2 ZDHHC9 TMTC4 PTMS TAFA4 PKD1L2 DUOX1 P2RY11 ERMN SOFU1 TMEM235 H2BC21 PPP1R14A RHBDL2 DMBT1 RBM28 WIF1 PPFIBP2 GREB1L SOX10 CBR3 AMIGO2 SLC5A11 HSD11B1 RCAN3 PEDS1 PTK6 PLEKHG3 KANK4 LRRC26 ZDHHC20 CECR2 SEC14L2 PIP4K2A TGFA FFAR1 PLLP ERMP1 MYO9B THBS2 KRT9 GAB2 DHCR7 CIB2 SH3TC2 SRRM1 PDYN SLC16A8 HBM ATM DLGAP5 SLC26A9 CGN TPRN MAP4K5 KMO PRR19 IQANK1 GAB1 CCDC152 HBEGF TMEM273 CDH26 DGKD SMN1 CD226 MTARC1 KLHL4 MID1IP1 C2CD4A MAL ACOT4 LMTK1 TMIE L3MBTL1 TRPV3 NRBP2 GBP4 BTN3A3 LDB3 CDK18 SYTL1 DRC1 GPR37 MYCN SLC13A3 ENPP2 IRAK1 INF2 SMIM5 CRABP2 FOXJ1 ATP10B WSB1 MTURN BCAS1 FAM178B KNOP1 KEL FOLH1 MYO18A COL9A3 PNOC FA2H TMEM38B ELOVL1 ZNF146 JADE3 SIRT2 RGPD6 PIWIL2 CERCAM PACC1 TTC29 CXCL9 PAIP2B MYO1A PDLIM2 MAP7 ECE2 SLC39A4 DBNDD2 RASGRP3 PLCL1 ETV7 NEK3 FABP7 CLDN11 ANO4 JAM3 ABCA8 ANLN ZNF708 BCO2 TP53AIP1 NECAB2 TMEM144 SLC25A48 HOXD3 SPACDR BATF2 PKP4 EEPD1 HOXD1 PADI2 BBOX1 CDKN1C ENGASE H2AJ ENOSF1 RBPMS2 BOK NIPAL3 ALCAM COL9A2 NOS1 TP53INP2 CES4A SLC45A3 COL4A5 TBC1D12 TBC1D2 F8A3 TMEM160 EBLN2 DOCK5 HSPA2 MYBL1 SEPTIN4 PIDD1 CPXM2 BTAF1 FJX1 PPP1R3E PDE6B GIPR SELENOP CREB5 C1orf198 TESK2 NGFR PXK DOCK10 PROX1 WNK1 ATG4C ASPA TMEM139 PRR18 CNDP1 C1orf87 TMEM63A PCSK6 UNC13D SLCO3A1 MTFR1 MAP6D1 SEC14L5 TMEM125 IP6K3 MYH7 SYNJ2 CRYAB RDH16 FCHO1 FAM53B APBB2 PRR5L TMTC2 CD24 GREM1 CNTNAP4 NADSYN1 POPDC1 NPC1 NIPAL4 CAPN3 RPRML ICOSLG PTPRD BEST1 RIN1 RTKN UBE2C CCDC150 EN2 FCER2 NRAP TBC1D8B RGS20 SLC35B3 IL1RAPL1 CXCL10 ZEB2 CEP85 NGB IFIT3 LIPE SUN2 TMCC3 FRMD3 MYO1E ARHGAP23 CLN8 TRIM62 SVEP1 LTK DRC11L ISL2 GIMAP1-GIMAP5 TGFBR3L CSGALNACT2 OTUD7A IL17RE TRIB3 SLAIN1 STARD9 MOB3B C2CD4C HSD17B3 ABCA2 FUT3 CD22 WHRN NKX6-2 C1QTNF6 PRKCQ TMC7 FNDC9 STX16 SH3GL3 PDE8A INSYN2B RTTN CTXND1 CYTH1 PIEZO2 NT5DC1 MTUS1 MOSPD2 KCNJ2 SAP25 KCNJ16 C18orf54 MOG THAP9 HHATL UNC5B FAM13C RBP7 GDF5 ADIPOR2 TRPV5 NCBP3 ATP6V1C2 KCNH8 NFASC CTNNA3 QKI CDC42EP2 TTLL11 SRCIN1 PLEKHH1 LACC1 TSPAN8 ZNF738 ZP1 PGCKA1 CCNE2 CRLF1 PNPT1 REEP3 DNHD1 ISG15 EDIL3 EEIG1 DYSF KCNJ13 PLEKHO1 VRK2 SLC4A9 SGK2 SHROOM4 WLS ENPP6 GAL3ST1 PTPRH HOPX SEMA3B RASSF2 AMER2 CLMB BBX FRK PLD1 MKRN3 OSR1 FRMD5 CPNE6 ANKRD18A ABCA6 CA14 EVI2A DLEC1 NKX2-8 ATP11A LRRC63 MAGEC3 SHROOM1 TRIM59 PRH1 SEMA4D GLTP GBP5 RRM2 COL11A2 KLK6 SLITRK6 FMNL2 MRPL23 TRPM6 LAYN SPTLC2 DMRTA2 ACSL1 CD55 AGPAT4 NHLH2 PHLDB1 APLP1 SHTN1 NDRG1 P2RX7 SLC44A1 CAVIN3 MARCKSL1 GZMB UACA PDE1C ANKRD65 C21orf91 DAAM2 ZNF208 CARTPT MYLK3 TCFL5 HPN SOX8 CDH19 LRP2 AKAP19 TJAP1 MBP HHIP CYP27A1 FRYL MYH7B HAPLN2 PLEKHG4 ABHD17B SERPING1 TSGA10 BTN3A2 GNAI1

Column: 40478_2020_1099_MOESM1_ESM.xlsx-Table_S1h_A_list_of_differenti-Unnamed_1
Genes (28): TUBB3 DLG4 SYT1 NEFL SLC17A6 GRIN2B TUBB1 TUBB6 ACHE GRIN1 GAD1 TUBB2A NEFM RBFOX3 SLC6A1 NEFH TUBB4A SNAP25 GLS SLC17A7 SYP GAD2 CHGA TUBB2B MAP2 TUBB4B ENO2 CD40
